Paper: PMC12350158
Source: Rummagene, which extracts columns of genes from supplementary tables. Genes are given as human symbols even where the study used another organism, and not in the table's order.

Column: 41586_2025_9290_MOESM3_ESM.xlsx-14-GENE
Genes (61): A4GALT ABR AGRN ANKRD11 ANO7 AXIN1 C3 CANT1 CHRNA4 CNR2 ETFB F7 FAT1 FLG FSCN2 GAK GIP GOLGA3 GP6 HCN2 HNF1A HPD HYAL1 IFITM3 IKBKB KLK4 KMT2C LMF1 LZTFL1 MAFA MC1R MLC1 MLPH MUSK MYO9B MYT1 NACA NDUFB1 PCCB PCMT1 PDE6B PDLIM3 PKD1 PLTP PRKCG PTK6 PXDN RFX2 SERPINF2 SLC22A1 SLC22A12 SLC27A4 SMOC2 SNTG2 TM4SF19 TPCN2 TPO TRAPPC10 TRPM4 UVSSA ZNF469

Column: 41586_2025_9290_MOESM3_ESM.xlsx-22-Locus
Genes (267): A4GALT ABCG8 ABO ABR AFP AGL AGRN ALOXE3 ANKRD11 ANO7 APOBEC1 APOBEC3H APOC1 ARHGEF10 AXIN1 B3GAT3 BAX BFSP2 BLOC1S3 BRAF BSG BTRC C3 CALR3 CANT1 CASP10 CBR3 CBS CD247 CD4 CDH15 CDH17 CHL1 CHRNA4 CLCN7 CNR2 COL18A1 COL6A1 COX14 COX6B1 CREB3L3 CTDP1 CYB5R3 CYP4F12 CYP4F3 D2HGDH DAZL DCLRE1C DEAF1 DMPK DNMT3L DOK7 DPY19L2 DRD4 DSPP ECHS1 EEF1A2 EIF2B5 ENO3 ESPN ESRRA ETFB ETHE1 EXTL2 F7 FAT1 FCGR2B FCGR3A FGF3 FGFRL1 FKBP8 FLAD1 FLG FLT4 FOXN1 FSCN2 FUT1 FXN G6PC3 GAK GALR1 GALT GCSH GDF3 GIP GOLGA3 GP1BA GP6 GPI GPIHBP1 GRIN1 GUSB HBG1 HBM HCN2 HCN3 HMGCL HMX1 HNF1A HOXB8 HPD HSD11B2 HYAL1 HYDIN IFITM3 IFNL3 IKBKB IMPA1 INPP5E INSL3 JAG2 KCNE1 KCNV2 KDM2B KISS1 KISS1R KLF11 KLF14 KLK4 KMT2C KNG1 KRTAP1-1 LAMB1 LBR LIPN LIX1 LMF1 LMNB2 LPA LRIG2 LZTFL1 MAFA MAN1B1 MARVELD2 MASP2 MBOAT7 MC1R MDK MLC1 MLPH MOGS MPG MST1R MUC1 MUC12 MUC13 MUC15 MUC16 MUC19 MUC2 MUC20 MUC21 MUC22 MUC4 MUC5AC MUC5B MUC6 MUC7 MUSK MYO9B MYOT MYT1 NACA NDUFA6 NDUFAF1 NDUFB1 NDUFV3 NLRP12 NLRP2 NOD1 NPM1 NPPA OPRL1 ORC6 P2RX2 P2RX5 PAPSS2 PCBP1 PCCB PCDHA10 PCMT1 PDE6B PDLIM3 PDPK1 PDSS1 PEX5 PGAM5 PHKG2 PIGV PKD1 PKN3 PLTP PNKP PPIA PPIP5K1 PRG4 PRKCG PROZ PSPH PTEN PTK6 PTPRC PXDN RFX2 RGPD3 RHCE RHOA RNF212 RNF213 RPIA RPL22 RPN1 SAR1B SBK3 SEC63 SEMG1 SERPINF2 SH2B1 SIGLEC16 SKIC3 SLC17A5 SLC22A1 SLC22A12 SLC27A4 SLC27A5 SLC29A4 SLC6A18 SLC6A3 SMG1 SMOC2 SNTG2 SOHLH1 SPI1 SPRN SRR SSTR5 STK11 STXBP2 SUZ12 TBXA2R TCF3 TERT THBS2 TJP2 TM4SF19 TMC6 TNNI3 TNNT1 TPCN2 TPO TRAPPC10 TRMT1 TRPM4 TTLL1 TUBGCP6 TYK2 TYMS UGT2A1 UNKL USP8 UVSSA VANGL1 VKORC1 ZAN ZNF141 ZNF419 ZNF469

Column: 41586_2025_9290_MOESM3_ESM.xlsx-22-Protein-coding_genes
Genes (138): A4GALT AFP AGL AGRN ANO7 APOBEC1 AXIN1 BFSP2 BTRC CANT1 CASP10 CBR3 CD247 CD4 CDH15 CDH17 CHL1 CHRNA4 CLCN7 CNR2 COL6A1 COX6B1 CREB3L3 CTDP1 CYP4F12 CYP4F3 D2HGDH DAZL DOK7 DPY19L2 DRD4 DSPP ECHS1 EIF2B5 EXTL2 F7 FAT1 FCGR2B FGF3 FGFRL1 FKBP8 FLAD1 FLG FLT4 FSCN2 GAK GALR1 GDF3 GIP GP6 GPIHBP1 GRIN1 GUSB HMGCL HMX1 HPD HYAL1 HYDIN IFNL3 IKBKB IMPA1 INPP5E JAG2 KLF11 KLF14 KLK4 KMT2C KNG1 LBR LIX1 LPA LRIG2 MAFA MARVELD2 MBOAT7 MLC1 MLPH MRPL23 MST1R MUC13 MUC16 MUC19 MUC2 MUC21 MUC22 MUC5AC MUC5B MUC6 MUC7 MUSK MYOT NLRP12 NOD1 NPM1 PAPSS2 PCBP1 PDLIM3 PEX5 PGAM5 PIGV PPIA PRKCG PROZ PTK6 PTPRC PXDN RNF212 RNF213 RPIA RPN1 SEC63 SEMG1 SERPINF2 SH2B1 SKIC3 SLC17A5 SLC22A1 SLC22A12 SLC27A4 SLC6A18 SLC6A3 SMG1 SMOC2 SNTG2 SPI1 SSTR5 SUZ12 TCF3 TERT TNNT1 TPO TRPM4 TTLL1 TUBGCP6 TYK2 VANGL1 ZAN ZNF469
